Paper: PMC10643139
Source: Rummagene, which extracts columns of genes from supplementary tables. Genes are given as human symbols even where the study used another organism, and not in the table's order.

Column: 41594_2023_1096_MOESM3_ESM.xlsx-Table_S1-Table_S1_Mass_spectrometry_data_presented_in_Extended_Figure_2e
Caption: chromatin binding, we generated constructs containing enhanced green fluorescent protein (eGFP) fused to the SSX**1**  Supplementary Table 1: Mass spectrometry data presented in Extended Data Fig. 2e. Supplementary Table 2: RNA-seq data presented in Fig. 3c. Supplementary Table 3: List of constructs used in this study. Supplementary Table 4: List of DNA oligos used in this study. Supplementary Table 5: List of antibodies used in this study
Genes (1177): NSMCE1, KDM4B, PNO1, POLR1A, SURF6, SENP7, DRG1, GTF2H1, RPS9, DSG1, GTF2F2, BCAP31, ACTR6, MTHFD1L, ZNF451, FBLL1, CC2D1A, POLR2B, PRPF31, SEPTIN9, SLC25A5, PRDX1, ZNF655, SLC25A24, SSBP1, PES1, AFG3L2, POLB, NSMCE4A, TMTC3, BRD8, NCAPG2, SAMD1, XPC, FRG1, PHIP, OTX2, CHD1, INTS14, SPTAN1, PELP1, OTP, RPL23A, KIF22, RPS3, SERPINH1, SUMO1, TSPYL5, TEX10, TXLNA, FAM120A, ATAD3A, SMARCD2, TECR, HSD17B11, PRKDC, CCDC86, SCML2, VPS11, KDM5A, ARG1, DAPK3, UHRF1, UTP18, NSMCE3, BRD4, HLTF, CHD4, PKM, KIF20A, UTP15, DEK, KRR1, PHF20, TRIM28, UBAP2L, CCDC124, BAZ1B, FOXK1, NOL6, SSB, RSL1D1, POP1, CDCA8, TTF2, LEMD2, RTCB, ARHGAP10, CDK5RAP2, ADNP, CNP, ARNT, APOB, RB1, MTPAP, NUMB, PWWP2A, INTS9, TADA1, RPL18, EP400, KHDRBS1, EIF4A3, ATP13A1, VAPA, LRRC41, MKI67, CDC73, MSH6, GTF2I, ING3, NKRF, SMARCC2, DDX21, FBL, SEPTIN7, CKAP5, DOCK1, DHX37, DNAJC11, NUP50, NBN, BZW1, EXOSC4, KMT5C, PFKP, TOP1, CARMIL1, RCOR3, ZNF292, EXOC7, ZKSCAN1, MYO18A, PRRX2, SRFBP1, EIF5B, RPL6, TAOK2, RBBP5, JARID2, LUZP1, CENPB, PHF1, SMARCC1, ERCC2, EPC1, UTP6, DSC1, DIDO1, NOP14, YEATS4, MAP7D3, TRPS1, XRN2, PSPC1, KDM1A, ZNF865, ZNF444, BAZ2A, SPTBN1, CENPH, EBF3, PITX2, SAFB2, COLEC12, BAHD1, NSD2, WDR89, NOP9, KIN, TPX2, WDR3, SMC3, RRP9, CTNNA1, CCDC59, GLYR1, KDM4D, ATP5F1B, CTBP2, SGPL1, DNTTIP1, LIMA1, NSMCE2, REV3L, SLF2, ANXA2, APLF, RPRD1A, SRBD1, SHCBP1, CTR9, ZBTB11, BAIAP2, SRRM1, PCNT, TOX4, CDK13, RNF168, PDS5A, EIF2S3, SLTM, NUFIP2, HMGB2, SLC35B2, ZNF638, RECQL5, ASH2L, ACADVL, EFTUD2, TFIP11, MIER1, HDGFL2, NUP214, COA3, H1-0, UTP4, RPL31, HNRNPUL2, HSPH1, CDC16, CHTOP, TMEM214, CHAMP1, AIFM1, SUPT5H, SIN3A, TLN1, SUZ12, ATAD5, IQGAP1, GAR1, ARPC2, PDCD11, PA2G4, DNAJC9, RPL22L1, ABT1, TINF2, NME4, NF1, PLRG1, NOL7, CEBPZ, MLH1, CENPC, ADD1, FUS, EXOSC6, FLNA, CDC5L, TAF12, COL2A1, DDX27, YTHDC1, TRIP12, TERF2IP, IMP3, RAD50, NVL, CENPN, AHDC1, SCCPDH, PLEKHA6, RXRB, RPL8, NUSAP1, CENPF, WDR12, PHB1, NIP7, SMARCD1, ASH1L, CKAP2L, PRP4K, CENPP, ZC3H18, RAN, ZBTB40, RBM28, GNL3, HMGN4, RECQL, REXO4, SMC6, TCF20, RBM34, DNAJA3, WIZ, NSD3, RPRD2, RCOR2, SPIN4, ZNF740, CBX2, EDF1, MDC1, NXF1, NUP153, PPM1D, NOC3L, SRP9, LRRC8A, COLGALT1, HDGFL3, BOD1L1, CASZ1, WAPL, TBL3, NSL1, DNAJC16, PNKP, ABCF2, ZNF513, BRPF1, BAZ2B, PIP4K2A, RDX, DDX1, SARNP, TASOR, ORC2, UACA, TWNK, CUL3, SRPRA, NAT10, KNOP1, TAF6L, USP3, RAB35, GTF2H4, BCORL1, RPS12, TTF1, RAI1, CALD1, KAT6A, KDM5B, ZNF280D, SRPK1, LZTS2, RPL37, EBNA1BP2, MOGS, COL18A1, RPUSD3, YWHAG, NUP62, RFC2, MNAT1, ACD, LRWD1, SMAD4, ARID2, RRP36, PAF1, NOP56, PARP2, PRPF40A, ZNF174, CHAF1B, LAS1L, ZNF24, ORC5, RCC2, TFAM, RRP12, POT1, ZNF384, DYNLL1, NOP58, CLASP1, KIF18B, INTS3, SCAF1, CHD3, FXR2, XRCC6, TERF2, MAGT1, HSPA5, PPP1R10, MTA3, DDX52, RACGAP1, RBM39, CKAP4, LMNB2, MED23, HADHA, RPL4, NOP53, CENPI, DPF2, PRPF3, PPP2R1A, RPS11, RAD51AP1, ORC1, STAU2, RPL34, RNF169, NUP98, SMARCA5, SEH1L, HP1BP3, XRCC5, PRRX1, SLC16A1, PAX7, DNAJC13, MAP4, AP2A1, PGAM5, TUFM, L3MBTL2, MEAF6, CCDC71L, ADAR, CTCF, MTF2, COPS5, SRSF10, GTF3C1, RSF1, DYNC1H1, HMGN2, MORF4L2, NR2C2, DHX33, NOC2L, FLNC, ANAPC7, CDK7, PKN2, L3MBTL3, SH3BP4, CNEP1R1, RAB13, THOC2, DDX54, ARHGEF2, ASPH, DDX5, PHF8, HMGA2, RPS3A, STAU1, RPL15, PAICS, KPNA2, RPS23, ACTN4, MYO5A, SLC25A13, THOC1, EIF2AK2, MAU2, DECR1, SRPK2, CDCA7, AATF, CUL1, SRP72, INA, FIZ1, SAP18, ALYREF, USP48, CAPRIN1, MRE11, EMC3, CD2BP2, HELLS, H1-5, TMCO1, GATA6, KIF4A, HSPA8, HADHB, LMNB1, SMC1A, LIG3, ATR, SMPD4, INTS4, PUM3, JUND, TJAP1, MSH3, DDOST, CREB1, APTX, RPS26, EZR, CIZ1, P3H1, POLR1E, RPL7A, NSUN5, ACIN1, SNRNP40, RPL18A, SAMM50, PIK3C2A, MED17, PINX1, RPS6, KDM2B, SRGAP2, DNAJC19, EXOC4, BRI3BP, ABCF1, JADE3, MPHOSPH10, RPL32, HOXC10, MORC3, AHNAK, IMPDH2, MED27, RPN1, HMGA1, RPL27, BZW2, RPL36A, DACH1, EXOSC7, USP7, ARL14EP, SND1, RPL11, KLHL15, ARID1A, MIDEAS, LACTB, PARP1, UQCRQ, CHD1L, URB2, RRBP1, SMC4, CAPZB, PNN, NOP2, TCERG1, EXOSC9, CDYL, ORC4, ZNF646, GULP1, RPS2, YY1, BTAF1, TASOR2, CHD2, SCAF4, KIFC1, PLEC, WDR43, SEC61A1, RFC5, DDX31, MED1, INTS7, TRA2B, SNRNP200, TNRC18, MED16, KDM2A, PRDM2, DARS1, FEN1, CAVIN1, KAT8, ANLN, KPRP, RFX1, PRR12, VIM, SMARCE1, COL14A1, WT1, TOP2A, CHCHD3, H1-10, MPHOSPH8, SLAIN2, TOP2B, CBX3, EXOC3, OGT, CCNB1, XRCC1, KTN1, YEATS2, SYNPO, KMT5B, IKBIP, RPSA, NCAPD2, CHMP1A, NUP205, DSP, BMS1, STAG2, RPL3, MYH14, EXOSC5, ABCE1, KMT2A, MPG, RBBP4, MAX, CHMP4B, HSPA4, EED, TFAP2A, MECP2, SPEN, GLI2, NDUFS3, POLG, MBD1, EHMT1, EXOSC10, RNF40, TEAD1, NOC4L, ACTL6A, MSL1, EIF6, SUV39H2, NLE1, HCFC1, RPS20, GTF3C5, HMGN3, PEG10, RPL27A, KMT2B, TMEM43, HSP90AB1, RANGAP1, SLC35E1, KRI1, MICAL1, EXT2, SEPTIN11, TRRAP, MED12, WDR18, TPM4, TIMM50, PHF20L1, SLC25A3, CCNC, RING1, DKC1, TDP1, RPL13, RPL28, ZNF800, RYBP, RNF6, SATB2, KANK2, PRDX2, TOPBP1, BRWD1, EXOSC2, CORO1C, TPR, PBRM1, ZMYM4, MORC2, TLK2, SLC25A1, CRNKL1, SRSF9, FAM76B, NONO, AHCTF1, RRP15, LARP7, RCC1, ALDOA, WDR76, RPS8, DNM2, MED14, AP3B1, RBM19, ZFR, EBF2, LONP1, IMP4, MYO6, ZNF609, NUP88, NCOA5, MED6, RBM4, PRPF8, ATAD2, HNRNPU, NIPBL, CCDC71, PHF2, GLUD1, RPL5, H1-2, RPS18, HACD3, FSCN1, CDKN2AIP, XRCC4, UTP14A, FXR1, RPL30, AFF4, NUMBL, BRD2, SMC2, ZMYM2, DNTTIP2, POLR1C, PPP1CC, MYL6, MRTO4, ZNF629, MSH2, NHP2, POLR2C, ANAPC5, MLEC, DNAJA2, RBM15, SMCHD1, TP53BP1, BAG1, RBM25, CUL4A, KAT7, ZFHX4, SLF1, IMMT, SMC5, ESCO1, MDN1, POLDIP3, KPNB1, EIF2S1, BYSL, PFKM, H1-4, SMARCA1, SRRM2, NMNAT1, BRD1, AP3D1, PHF14, SHPRH, POLR2G, NOM1, INTS6, SETX, PRRC2A, UTP3, WDR75, VAPB, PLCB3, ORC3, POLR2H, ESYT2, ZNF280C, LYAR, PRPF19, PHF6, EIF2S2, SCAF8, RPS14, GNL2, RPL10A, VDAC2, STT3A, IGF2BP3, RFC1, SMARCA4, PIP5K1A, ING4, UTP25, ZNF48, ATRX, HDAC2, LMNA, GLG1, PHF3, PSIP1, RALY, SUPT6H, DDX47, DCAF13, ZMYND8, RBPJ, UHRF2, SNRPD1, ZC3H15, PDS5B, MAFG, CEBPA, DDX24, BAG2, JADE2, MYH9, RPL23, SLC75A1, SETMAR, MEOX2, CREBBP, ING5, VDAC3, NOL8, NUP93, PCOLCE, FBXO28, ZIC4, EMC1, CCDC137, UBTF, SIRT6, DDX51, ECI2, BCAS2, WDR36, RPL24, ATF2, COPS2, LRPPRC, CIRBP, FTSJ3, RPL17, MIS18BP1, JUP, NGDN, RCL1, DHX15, TRIM25, NFIB, RBBP6, PCID2, MED13, HSPA9, ZNF189, POLR2A, TERF1, ADD3, EIF4G1, MTDH, HACD2, ZNF326, KIF2C, RANBP2, SFXN3, SLX9, MGA, TSLIG3B, SCAI, SCAF11, NUP155, ATAD2B, NUCKS1, ZNF148, LBR, PHB2, NIFK, SMARCA2, COL5A1, TADA2B, AURKB, HMGN5, FLII, DIS3, LEMD3, EHMT2, PPP1CB, ZCCHC7, LASP1, CUL4B, PACSIN2, NFIX, RAD21, SBDS, NFIA, HSDL2, POLR2E, NOL11, SRP14, NTHL1, EMG1, PRKAR2A, CETN2, SENP1, ATP5F1A, ZNF516, WBP11, SPECC1L, TIMM21, MTREX, THOC5, RPS10, ZMYM3, HSPA14, HMG20A, SSR3, DOCK11, DDX46, SHMT2, ZNF706, DNAJB12, ZEB2, MTA2, MLLT3, CFL1, HNRNPM, PPOX, PPAN, BCL7A, URB1, NOLC1, RPS17, SAFB, PRPF6, RPL13A, KIF23, WDR5, EP300, CENPO, GATAD2A, ZNF3, PHC1, HEATR1, SON, EXOSC1, ATP5PO, PAK1IP1, ESF1, CENPV, ARHGAP28, DLGAP5, VRK1, GPATCH4, GTF3C3, EPHA2, NOL10, AKAP13, PDK3, RPL7L1, RPL22, CBX8, RPN2, MSN, USP36, CTDSPL2, RBMX, RPRD1B, FNDC3B, MYO1C, NUCLEOLIN, SSR4, LSM2, SCO2, CCT4, NUP35, POGZ, ZNF608, MYH10, ZNF32, TBL2, MTHFD1, ZNF691, POLR1G, SRPRB, H2AX, LRRC59, SMARCB1, UFL1, ZC3H11A, MORF4L1, LPCAT3, CDC27, MYO10, ZNF512B, BCOR, RAD23B, YBX1, NFIC, CKAP2, SERF2, MED24, RUVBL2, H1-3, CMAS, MTA1, RPS7, FNDC3A, JUNB, MBD2, UTP23, MBOAT7, GATAD2B, TENT4B, RUVBL1, NR2F6, INTS12, TOE1, NCAPG, DMAP1, FMR1, RPLP2, RRS1, HMGN1, SNU13, INTS11, HSD17B12, LRIF1, APEX1, SDCBP, CBX5, SPIN1, LRRFIP2, KAT2A, TPM1, TXLNG, ZNF512, MYL6B, ILF3, ZNF579, SENP3, ABCD3, ZNF260, KIF20B, TMPO, ZNF768, API5, SMARCD3, UTP20, PRC1, DDX55, SDAD1, MEN1, RRP1B, RBM8A, GTF3C2, POLR1B, OSTC, CBX1, SS18, SMARCAL1, ELOA, SERBP1, SNW1, SUPT16H, RPL7, DDX17, CPT1A, CLTC, ATM, CGGBP1, CHAF1A, MRPS26, GTF3C4, PKN3, DDX6, RBM14, MAP1B, ZNF207, TCF4, INCENP, HOXC11, WDR46, KDM1B, HMGB1, SEC22B, JMJD1C, SNAI2, SUMO2, AKAP9, KIF14, NUP107, BOP1, CDC23, DNMT3A, BAZ1A, SART3, MEF2D, TCOF1, GTPBP4, PPIB, P4HB, BIRC5, BPTF, QSER1, RPS19, RPL9, NUMA1, SART1, RPS4X, DDB1, IWS1, DNMT1, NDUFV3, RRP8, DDX10, PIGS, TRMT1L, DDX50, SFPQ, RPS5, RIF1, RFX5, CRABP2, RFC3, ZMYND11, DDX56, RPS13, RFC4, RBM33, NCKAP1, RPS28, PPP1R12A, USP39, BRIX1, HMMR, ECH1, PRDM15, RPS25, DDX23, INTS1, EXOSC8, ERCC3, RLF, MSL3, MYBBP1A, MED20, THYN1, JADE1, CAPZA2, RRP1, SSRP1, NPM1, BRD3, HMG20B, SP1, RPS19BP1, EEF2, DHX30, RNF2, RPL10, VPS72, KIF2A, DDX18, NOL9, DSN1, PDAP1, EXOC2, RPL12, COIL, CUX1, RPL19, PARN, THOC6, ADNP2, WRN, ZNF652

Column: 41594_2023_1096_MOESM17_ESM.xlsx-Sheet1-Extended_Fig_4b
Caption: **Source data**  Statistical source data
Genes (8): SSX1, BCOR, KDM2B, SS18, RING1, RYBP, RNF2, PCGF1

Column: 41594_2023_1096_MOESM7_ESM.xlsx-Sheet1-Figure_3b
Caption: **Source data**  Statistical source data
Genes (6): WNT7B, FGF19, SHH, IGF2, PAX2, HES2
